Source: Rummagene, which extracts columns of genes from supplementary tables. Genes are given as human symbols even where the study used another organism, and not in the table's order.

Genes (5): PARP1, LIG3, APEX1, XRCC1, FEN1
Column: jcav12p0264.nxml--Gene
Caption: Table **1**  Association between polymorphisms in base excision repair pathway gene and ovarian cancer riskAPARP1hOGG1FEN1APEX1LIG3XRCC1

Paper: PMC7738827
